Paper: PMC7433176
Source: Rummagene, which extracts columns of genes from supplementary tables. Genes are given as human symbols even where the study used another organism, and not in the table's order.

Column: 12014_2020_9294_MOESM1_ESM.xlsx-Additional_table_2-Unnamed_29
Caption: luminal EV markers including CD9, Programmed cell death 6-interacting protein (ALIX), Tumour suppressor gene **1**  Additional file 1: Table S1. Top 200 GO terms overrepresented in extracted EV proteome compared with the whole CSF proteome as identified in the CSF proteome resource. Table S2. Progenesis quantificaion and identifications data (non-normalised, non-transformed). Table S3. GO term enrichment using gene set enrichment analysis comparing ALS and healthy control (positive score indicates enrichment in upregulated proteins in ALS). Table S4. GO term overrepresentation analysis comparing ALS and healthy control (positive score indicates enrichment in upregulated proteins in ALS). Table S5. GO term enrichment using gene set enrichment analysis comparing ALS and C9orf72 positive patients (positive score indicates enrichment in upregulated in non C9orf72-associated ALS). Table S6. GO term overrepresentation analysis comparing ALS and C9orf72 positive patients (positive score indicates enrichment in upregulated proteins in non C9orf72-associated ALS)
Genes (982): TOM1, TGFBI, CA11, NFASC, CLSTN1, PARK7, LDHB, ATP1A2, NCSTN, DSC1, KL, SPATA7, TGFBR3, VPS37C, B4GALT1, EZR, HLA-DRA, AEBP1, TMEM132A, SERPINE2, FCER1G, TIMP2, THBS4, EFNB1, HSP90AB1, GPX4, RBP1, NPTX1, ADAM10, ELN, ROBO1, LMNA, ALPK3, KRT32, NCCRP1, CNTNAP4, COL6A1, HSPA1B, HS6ST3, LFNG, DCN, PCDHAC2, DCAF15, CLTRN, CPNE2, FBLN1, C2, VSTM2A, GSTM5, PKN1, CFI, HRG, HSP90AA1, NUDT21, ENO1, GAP43, CYRIB, EGFR, MARCO, FCGR1A, BBS7, HSPA2, ANXA5, EHD4, PON1, PTPRC, CYFIP2, LAMC1, RHOG, IGFALS, TNC, LAMA1, TCN2, SLC6A20, RNASE1, VWF, RAB1B, RP2, PIGR, ST18, IFT38, RAB5C, COL7A1, HLA-A, TF, IFT27, CHRD, CD81, GRM8, SBSPON, COL6A3, HSPB1, TSKU, APOA4, KRT15, SLC44A2, ENPP2, ARL3, CTSA, RAP1A, ITIH3, SLC47A2, ATP6AP2, BGN, GDPD2, CCDC78, A2M, NICOL1, SDCBP, MDH1, CLEC3B, ATP13A4, NPTN, GNG2, SLC39A12, KNG1, RAB5B, TMBIM1, GNAI3, PCDHGC3, TKT, TNN, KRT222, FN1, UBA1, LRRK1, S100A8, KRT2, LAMA3, XYLT1, MFAP2, CD36, PEBP1, DPP4, IVL, SEMG2, CBLN3, ITIH4, CA12, DSP, KRT9, VAT1, PGM1, SIRPA, CHRDL1, SLC4A1, IFT70A, RALB, SLC5A6, CD53, PDIA3, LAMB4, PTGFRN, SLURP2, PROC, RALA, WASF2, VWA1, LYZ, PTPRJ, GNAI1, C3, CHI3L1, LTF, GSTM3, KIAA1549, PSMB3, SPARCL1, EHD1, ENPP6, C16orf89, IFT57, CROCC, CACHD1, MAST2, A1BG, PSMA5, ITM2B, RARRES2, MYBPC3, TOLLIP, MMRN2, SPATS2L, HLA-DRB3, COL1A1, DDR2, PTX3, S100A6, PKP1, LRP1B, CD5L, SNX18, NAPA, KRT77, F12, MRGPRF, SERPINA3, PIP, CPA4, SVEP1, PDGFRB, DPYSL2, TENM3, C16orf54, HBB, KCNJ13, SPON1, ATP1B1, KLKB1, PTGDS, SPRR1B, ABCA4, GSTP1, WFIKKN2, ITGB1, PCOLCE, LYN, MASP1, GNB1, SEZ6, KRT27, KRT85, ARF3, AZGP1, HLA-B, C1S, AP2A1, CPNE5, FCN3, SLITRK4, RIMS2, ECM2, ANXA6, MLF2, ARFIP1, MARCKS, SPOCK2, ANXA7, PROM1, BPNT2, SERPING1, FAM184A, TPI1, KRT80, CA2, QDPR, THBD, KRT7, PDCD6IP, CHGA, DAG1, CKB, SAA4, F2, HSPA5, GLRX, SCLT1, RAB7A, CPQ, EMILIN2, CHAD, GDI2, MACF1, STAB1, C4BPB, ARHGDIB, PSMA6, SETD2, TOM1L1, CFL1, S100A14, FTL, THBS2, CRB2, ITIH5, FOLR1, FCGBP, C1QTNF3, YWHAZ, FRZB, RNH1, ZFHX4, CFAP91, TRANK1, TNXB, HSPA6, PLD5, POMGNT1, C8A, PRDX2, AHNAK, CALML5, SLC31A1, LTBP2, ROR2, ATP1A1, COL16A1, PTPRZ1, CHP1, LSR, SPRR4, CTSH, CAPZA2, CPXM2, APOC2, IFT54, TOP2A, COL15A1, KRT78, PRELP, MYH9, LAMP1, ADGRV1, JCHAIN, KRT33B, TSPAN4, TENM4, CNDP1, APP, SCG3, GPI, ARG1, PLCD1, LTBP1, RPGR, ALDOC, FGG, AGRN, C4BPA, KRT6A, ATP1B2, PGAM1, CD63, CFH, CAPN1, ASPH, ANXA2, NPTXR, SERPINB2, IPO4, FLOT1, APLP1, CAT, LTBP4, DKK3, CTSV, GNG12, PLSCR3, FSTL1, ASAH1, SBF1, VIM, PROS1, HLA-DRB5, G6PD, ISLR, RRAS2, DOCK10, SYCP1, CALM3, RAB11B, S100A7, RTN4R, SORT1, CHMP2A, LACRT, BAIAP2, DNAH2, PFN1, HLA-C, NLGN4X, MAK, PEF1, GPM6A, FMOD, PLOD3, COL18A1, TEX15, DDAH2, SELENOF, FSTL5, CPN2, NRXN3, VCAM1, CFB, VTN, CFAP43, PODXL2, LRBA, MYH10, CACNA2D1, SEZ6L, APOA1, EPB41L2, SPTBN4, MVB12A, SERPINA1, CDIP1, S100A10, LCN1, NPC2, HMCN1, BASP1, SLC19A1, OAF, PLXNB1, HBA1, TTR, RAB10, GM2A, IRAG2, GPNMB, CRABP1, BSG, SLC16A1, APOD, NEFH, PTPRS, SLC3A2, MEGF8, ORM2, HAPLN1, NRP1, CYBB, QSOX2, SERPINA5, OLFML3, LDHA, ITIH2, HPR, KRT24, CFD, OMG, C4A, NEO1, KRT73, PSMB2, RAB8A, H4C11, KRT82, LAMC3, COL4A1, CPB2, SERPINA10, RAC1, IFT74, OBSCN, HTR2C, CSPG4, ANXA11, NID2, LIN7C, PCDHGC5, KRT36, HAPLN2, APOC3, NME1-NME2, PRSS3, MYADM, AQP1, CLIP2, CPE, CSTA, ALOX12B, PKM, COL12A1, LGALS3BP, ABI3BP, MAN1A1, SERPINB12, ADGRB1, KRT16, BCAN, FGB, GASK1B, LRRC17, SEMG1, RAB8B, GANAB, B2M, CSTB, F11, ITIH1, HLA-DPA1, CDH2, MATN2, FPGT, SELENBP1, COL1A2, GSDMA, LAMP2, SLC2A1, CLDN5, CAPNS1, PCDH11X, GJA1, C8B, CD9, CEP89, SOD3, LITAF, SEZ6L2, COLEC12, TMEM109, KRT79, PAPLN, GNA11, ATP1B3, MSN, PLEKHB1, MYOF, NRAS, S100A11, TIGD6, KRT25, GSN, ITGB2, TNR, SHBG, LAMA2, PRDX6, S100A9, CHGB, GRIA4, YWHAQ, YWHAE, VPS28, KRT1, SERPIND1, HSP90B1, GNAZ, TSPAN7, IGFBP7, KRT14, GPC1, MORC1, LUM, IGF2, GPRC5B, PLTP, OLFML2B, CD59, FARSA, LRRC57, GFRA2, CEP126, AMBP, HEG1, FBN1, COL3A1, SLC7A5, LCAT, CSPG5, FILIP1, NCAM2, AKAP12, GPRC5C, C1orf56, ARMH4, SERPINA6, KRT20, SORL1, A2ML1, S100A16, APOA2, SERPINB3, PERP, GDI1, LAMB1, SERPINA4, MFGE8, EMILIN1, CD44, F5, PGLYRP2, LAMA4, YWHAG, ANXA4, APOM, FAT1, PMP2, SH3KBP1, SERPINF1, PAM, SERPINA12, ADCY3, PLXDC2, DSG1, S100A4, FBN3, PRG4, SLC6A1, PLXNB2, FSTL4, CHL1, WBP2, CFHR1, CLU, NPEPPS, TTC9, PRDX1, LSAMP, HP, UGT8, THOP1, APOC1, FLNA, NRXN1, SLC28A3, PSAP, FLOT2, MKI67, NRCAM, H2BC18, VCAN, CDC5L, NOTCH2, CCN3, MMP2, SLC44A1, SNAP23, HAGHL, PFN2, EPHA4, TMEM132E, NDRG1, S100A13, TUBB4B, RDX, IGFBP3, CACNA2D2, BST2, CRNN, SERINC5, LPA, COL28A1, GAPDH, BROX, GPX3, ACAN, DES, EGR2, PODN, MAN1C1, VLDLR, AHSG, CETP, DLG5, LAMB2, MGAT1, ADAM29, IMPG2, APOB, FLVCR2, LCP1, CA14, CDC42, ORM1, DEFA1, PSMA7, IFT56, GNAI2, SLC2A12, C1R, MYH3, KRT3, CBLN1, ALB, COL6A2, SLC16A12, H2AC16, HRNR, RAP2B, SERPINB1, CST3, APOE, HTRA1, CD14, CBR1, DNHD1, KRT31, BST1, SLC13A4, ATRN, METRNL, FABP5, C6, ARF4, KRT6B, SRGN, CASP14, MYL12B, RELN, TGM3, FBLN7, SLC16A10, ILK, ECM1, TRIM23, PDCD6, MICALL1, SLC6A13, BUB1B-PAK6, ATP13A5, SNED1, PLD4, F9, OCLN, CYSTM1, PCMT1, VAMP5, RDH14, DDX5, CORO1A, OMD, TRPV4, TMEM132C, AIFM3, AGT, LGALS1, COCH, IFT172, B4GAT1, C5, CFP, GNB2, SPP1, PLEKHB2, YWHAB, DCDC2, MGAT5, EVA1B, ENTPD1, KRT17, AZU1, ENO2, ARHGDIA, GPLD1, C1QTNF1, FGA, ALDOA, SERPINF2, KRT4, KRT83, PTK7, MYOC, CLIC1, HLA-DRB1, CD99L2, TGM1, HPX, SLC5A5, DSC3, CTSF, VCL, RPS27A, SPN, NELL2, ANO6, SERPINC1, SRPX, OPCML, TAGLN, QSOX1, PPIA, CHST14, SELENOP, HVCN1, YWHAH, LAMA5, PLD3, FAT2, KLK6, CHFR, PCDHGB7, CRTAC1, C4B_2, ACTB, TXN, KRT23, NHERF1, VPS37B, SLC1A3, ZG16B, CYBRD1, PLSCR1, LRP1, FLNB, SERPINA7, ITGAV, PNP, MTA2, KCTD12, PLSCR4, LRP5, CD82, CLDN2, SLC2A5, CEMIP, TDRD10, FBLN2, AMY1A, ACTA2, VPS4A, GNPTG, JUP, EFEMP2, FLG2, HSPA8, NID1, PLG, SDR9C7, PLXDC1, FARP1, TIMP3, CHID1, VWA3A, CLIC6, ITGAM, PPIB, LBP, CAP1, KPRP, HSPG2, THBS1, CELSR2, GNAS, NT5E, KRT19, ALDH1A3, EFEMP1, FBLN5, XXYLT1, ADH1B, CD151, MELTF, FRYL, SLC22A8, C8G, SBSN, SRI, ANXA1, GNA13, ASS1, ATP2B2, GBA1, CTSD, ICOSLG, PGK1, C7, KRT5, BLMH, CNTN1, DCD, KRT13, GGT5, SSC5D, PLPP3, VAMP3, MYOZ2, IGFBP2, AFM, CP, SGCE, C1QA, C9, AK1, COL14A1, ALCAM, KANK1, HCK, LGALS7B, GC, NRXN2, ATP2B3, PODXL, RHOA, PCSK1N, CPNE3, MFAP4, MANBA, IFT81, MEGF10, CLTC, CD99, PRSS1, POSTN, SFRP4, CPNE8, C1QC, SLC38A3, APOH, SUPT6H, CAPZB, ATP2B4, UGGT1, MAN2A2, FYCO1, NCAM1, SAA1, SPRR1A, KRT10, PALS1, F13A1, GAA, SLC5A3, CUEDC1, UBXN7, HAL, SERPINB4, TGM2, FLG, FETUB, TSPAN6, SNRNP200, RAP1B, FAM3C, PRNP, SERPINI1, TSG101, NOTCH3, CYBA, ANTXR1, DSG2, PSMB1, RRAS, SLC12A2, SLC22A6, CHMP4B, SCGB2A1, ALDH9A1, RGMB, MRPS34, COL2A1, SLC13A3, ATP6AP1, TAGAP, FERMT3, SEMA3B, PSMB6, APOL1, RBP4, KRT8, COMP, MGME1, TMEM198, UBAC1, C1QB, FCN2, CNTN2, FXYD1, PSMA4, THSD7A, STOM, RAP2C, OGN, SHISA5, TUBB, KRT35, SDC2, ARL13B, CLSTN2, TMEM59, NCAN, SPOCK3, EDIL3, SELPLG, IGSF8, SLC20A2, PRDX5, RAC2, STXBP1, PKD1, TUBA1A, MGP, MAMDC2, PTPRF, TSPYL2, THY1, GOT1, COL4A2, MVB12B
